Source: Rummagene, which extracts columns of genes from supplementary tables. Genes are given as human symbols even where the study used another organism, and not in the table's order.

Genes (621): CREB3L2 SYNGR3 TTC9 PALD1 TRPM7 MIS12 RNF182 UAP1 CCDC47 CCND1 USP16 SFXN1 MKRN2 TOB2 CDC14B SRI LRRC3 DUSP14 NOVA2 C21orf58 RBPMS2 NUCKS1 OSBPL11 KPNA3 LAYN H1-10 CD164 KATNA1 PTPN20 NTMT1 SPAG1 TMEM33 KIF7 ZBED4 ANKRD39 KCND1 RMI1 PEX2 GTF3C6 CRLF3 SFRP1 TANGO6 TM4SF18 SACK1H AKR1E2 PRELID1 SGPL1 ZDHHC20 TIMM10B MIER2 CDC7 RIN2 SPRYD3 DHX15 CREBL2 MED13 MAP3K9 PNMA8A SUZ12 PI15 FKBP5 SLC22A31 PANX1 STK3 CCSER2 ETNK2 KCTD20 SPSB1 TOMM70 THOC7 DHRS1 CENPA DNAJB4 SRRM3 ELOVL4 AFAP1 TICAM1 HOXC8 CDK17 IGFBP1 FAM81A ICE2 CYP27C1 ZNF107 GPX4 SLC38A7 CDKN3 TUSC2 FSCN1 CPNE1 LRRC8D SEPTIN5 LYRM7 ZNF678 LETMD1 ZNF789 KIAA0319L PALM3 WDR47 NCEH1 AMMECR1L CDK16 SMC1A LMLN RDH5 RMND5A CDK1 MIDN EPHA1 AMMECR1 CEMIP2 SLC45A3 WNT10B CCNF WDTC1 POM121 ATF7IP SLC16A8 PM20D2 ELK4 B3GNT5 MORC2 REXO1 BLCAP KNSTRN GLIS2 ZFP1 SLC1A4 RHBDD1 PSKH1 ATF6 LAMB4 SCML2 EDEM3 NEK10 BAK1 RTF1 WDFY2 SLC34A3 CIPC AIFM2 LCN12 ARMC1 ZBTB8A ALDH1L2 TIPE1 CHEK1 TFCP2 PURA RTN4RL1 TIMM17A S100PBP PHF7 OBSCN XRCC5 TROAP CSNK1E KIF3B UBE2Q2 ADCY6 CCM2 KNOP1 TENT5C UBE2Z SFT2D2 INTS3 SDCCAG8 TMEFF1 POLR1D ATL2 OAZ1 AKAP1 CNOT6 NCBP2 ALS2CL NEIL2 MTMR9 SGO1 FAM217B BORA ARLN STK38L CASKIN1 CMPK1 PHGDH NHLRC3 DMRTA2 HYAL3 RNASEH1 SBNO1 PIM3 RBPMS AKTIP AMOTL1 ZNRF2 NT5E ALG10B NTAQ1 USP13 PSD3 HOXD8 FAM234B SLC36A4 RBMS1 XK ABHD4 KHSRP STAT5B UBE2D3 LEPROT HP1BP3 IQCJ-SCHIP1 RRN3 TAF2 SRSF12 SH3BP4 GLYR1 PRKRA BRI3BP UBE2R2 HTATSF1 PIP5K1C LYSMD4 SLC17A5 MDFIC ZNF280A TIAM1 GLI4 DNAJC16 SLC4A7 NACC2 MREG ZNF717 RAP2A FASTK UBALD2 CNTNAP1 FXYD5 GGT5 GPR180 SF3B1 PSAT1 CCNB1 RHEBL1 ZER1 RP2 HPS5 ZMYND11 VPS26C TNFAIP8 PLEKHG6 PPP4R2 CHST2 ARHGEF19 DPYSL4 ATP6V1B2 MSRB3 PYGO2 EIF3K KCNH2 ENC1 RPF1 PTMA EIF1B SACK1D TMEM59L ZFYVE26 TEAD1 HDGFL3 SRGAP2B GPSM2 ELAPOR1 MBNL1 STK38 TMEM139 SEC23A SPRYD7 NRAS MAPK6 MRPL58 PAFAH1B3 PBRM1 RNF149 PCDHA12 RAD21 CLASP2 EVA1B FBXL2 DDX52 CNTRL NEURL1B BTRC MAP2K4 SMIM13 MTFR1 ARHGAP1 SCLT1 IRF7 PANK3 VPS36 THG1L VEGFB GTF2A1 GTPBP3 CBFB NFIB EPAS1 SEMA3C YME1L1 SYPL1 HIRIP3 KLHL5 WDR75 DNAAF9 OTUD4 ATOSB OGFRL1 CDS1 ANKRD9 PTPN14 PCGF3 NAB1 NXPE3 CDC34 GK5 C1GALT1 EPB41L4B TMEM80 CABYR AK5 RAD51AP1 TFAM ABHD10 PHTF2 CLTC PGAP1 LGI2 TAS1R3 PAIP2 ANKRD52 ARL5B ZNF606 BCL7A RIT1 CD47 BRCC3 SEPTIN3 HIF1AN CNOT7 NDRG4 SH3RF1 PIK3IP1 ZDHHC9 ABI2 TOMM20 JAG2 NEK7 TRIM73 KIF2C SLC35A4 KIF20A SMARCD2 COPS7B ITCH POLR2B SHISA8 ADGRB1 TBC1D13 TBC1D22B ORMDL3 BTG2 STX1B GALR2 PLEKHH1 TFRC YRDC XPOT C17orf75 GCNT4 H3-3B NECAP1 PRR19 HMGCS1 SIAH1 SLC39A14 LARS1 CSTF3 BTN2A1 XRCC4 NAP1L1 FAABTP PHEX GAS2L3 HHIP MORN1 PPP2CB COL13A1 SEC63 TLCD1 SLC4A8 ZNF45 DNAH3 MEST PTTG1 MSMO1 TBCEL LAMC1 BAZ2A TNFAIP1 WEE1 MARK2 CLSTN1 LDLRAP1 FOXM1 SMAP2 CKAP2L PIK3R1 MYH6 LENG1 MIGA1 NUDT5 POLR2M HABP4 NMU P3H3 SNX12 NECAB2 IER5 KCTD9 SUN2 FAM110A TNNT2 TMEM70 CCNT1 ACCS USP46 POM121C TRA2B CYRIB C17orf58 OTUD6B HAVCR1 ATP13A3 IL3RA GNA13 AZI2 SLC35C1 PDPR PLEKHA3 VEZF1 CLN8 ABT1 RNF11 GNA12 PTPN2 UBTD2 ZBTB39 UBAC1 THY1 BTBD3 FUOM DPY19L3 GATAD1 DGKD RASSF3 CAPZA2 WDR36 VCF2 TAF11 VEZT CLDN4 RPAP1 KLHL28 CACNB3 CLCN5 EPRS1 RIDA PREPL IPO9 RGS17 ARL6IP1 ADAM9 KPNA6 IQCE UBE2V2 SMARCB1 FUBP1 SGTB NEK2 ABHD13 PTPN1 SNX18 EFNB3 ERLIN1 ACAP2 ATP6V0D1 DCTN6 LRRC58 CKAP2 NOTUM SNIP1 CEP55 SMCR8 HAPLN1 KLHL15 MEAF6 GAN EPN3 ZBTB4 THEMIS2 ZNF714 SPRYD4 HARS2 MAP2K5 DSTYK NUDCD1 UBA3 CASC3 AZIN1 BRSK1 LYSMD2 WIPI2 FAHD2A CUL4A RAC3 HSPA13 PPFIBP1 VKORC1L1 PXYLP1 AVL9 C1QL1 RNF139 NAPB CHIC1 SEC23IP TMEM123 MTHFD2 RPS8 FYTTD1 SLC11A2 NDE1 ARL8B PSTK PSPC1 AIFM3 BRIX1 RC3H2 BBS2 AKT3 NEURL1 WWTR1 C4orf46 SEPHS1 MYO1E TMEM245 MYL7 TMPO SLC25A24 SMCHD1 ASB1 SLC39A10 CHSY1 BNIP2 DROSHA ENTREP3 SNX29 TCTA MOB1A MGRN1 POLR1F STAT3 PYCR1 TRMT10A CCDC88A NUF2 LZIC MZT1 TECPR2 URM1 KBTBD2 NLRX1 MED14 TUB KDM1B ACTR6 ZMAT4 DMXL1 CBY1 SOCS6 CSNK1G1 SLC24A1 RAB7A SERPINH1 C21orf91 LPIN2 SMARCD1 MLXIP STRN ANO10 TMEM120A PRKAR2B EIF3L LRRC8B ACTA2 TCAF1 SIGIRR SLC27A3 TLX2 JRK KDM5D TSPYL5 TMEM250 KATNIP PHF10 RHEB DLG4 SLC16A13 CCNA2 STK40 SLCO4A1 AP1S3
Column: pgen.1009023.s019.xlsx-S9A_Table-S9A_Table_List_of_differentially_expressed_genes_by_siFOXM1_in_A549_LUAD_cells
Caption: were differentially expressed upon knockdown of either FOXM1 or MYBL2 or both (Fig 8A–8C, **S9A–S9C Table**)  List of differentially expressed genes identified using siRNA knockdown experiments.A) List of differentially expressed genes by siFOXM1 in A549 LUAD cells. B) List of differentially expressed genes by siMYBL2 in A549 LUAD cells. C) List of differentially expressed genes by double siFOXM1 and siMYBL2 in A549 LUAD cells. D) Potential genes regulated by CENPA/FOXM1/MYBL2-linked enhancers confirmed by siRNA experiment in A549 LUAD cell line.(XLSX)  Click here for additional data file

Genes (842): FGL1 RPIA MAPK6 SPINDOC GSTCD FBXO43 PTTG1 FKBP5 ZNF267 PHEX ATXN2 RYK TCF3 SP4 IGFBP3 PLEK LDHAL6B ATP2B4 DEPDC1B ZNF106 NEIL2 GNB4 PNRC2 MIS18BP1 FAM168B ZNF616 IGFBP5 MSRB3 PCSK9 THEM6 PPM1F NR1H2 ETF1 IFRD2 SNX18 ARHGAP1 CDCA2 PRKDC EFEMP1 MORC2 PRR11 TNFRSF10B RBBP8 LENG9 KNL1 NPR3 CYBC1 ZBTB20 PYCR1 RAB27B KIF2C THUMPD1 SLITRK5 STRN NUMBL HNF1A MED14 TTK HIPK2 CCDC80 TRADD WNK2 SGO2 TMEFF1 RANBP3 LRRC58 EHF GJA1 CCNF S100PBP SNAI2 CNTF TPX2 KIF18A PDE3A NEK2 RGS16 KIF20B RNF182 MARVELD1 H1-0 RPP25 JUND DHCR24 MRPL21 WT1 HMGN4 POLR1B SIAH1 ZNF148 TSPAN9 MYO10 PAK4 COG2 ZNF813 MCM9 PURB PHF6 KMO CAVIN2 NEURL1B CC2D1A LRRC3 RDH11 CCNB2 H2AC21 CHD1 KCNIP4 SLC35B4 MLANA TLL1 ACOD1 ACTR3B SACS NMU GPR180 BROX ADGRL2 TTC3 TSHZ1 ORC6 UGP2 MMP24 TTF2 KLF16 CFAP97 CREB3L2 ZNF674 LSM14B MEST ST8SIA4 PCLO CBX6 OTUD6B SATB2 SCAMP4 CYB5R3 UBALD2 DDIAS C4orf46 RGS1 DLGAP5 ELL2 ITGB1 CHML MCM2 AP1AR SAPCD2 FADS1 TOB2 NDRG1 PPM1A RNPEPL1 SLC29A2 PLK1 RRBP1 CD109 ATG9A ATP13A3 STAM PARPBP CCDC88A POLR3G KHSRP CSGALNACT2 DCBLD2 CBS TMEM263 POFUT4 NDUFA8 NME4 POGK DUS1L KCNH2 VAPA CEMIP2 DEPDC1 ZFYVE26 ZNF28 EFNB2 CBFB CABLES1 TRPM4 NOTCH1 CEP55 NPY4R2 STAT5B ONECUT2 SLIT2 KIF15 DVL2 TEAD4 RALGAPA2 ZDHHC20 FXYD2 CHIC1 CENPA MTHFD2 SCML2 ARID1B PPP6R1 KIF18B TIPE1 LAYN CA12 EGFR BMI1 HPDL PDLIM5 KIF20A GRIN2B PUS7L MPEG1 TOP6BL NUCKS1 C21orf58 FGD1 TENT5C GTF2A1 ZNF480 ESPL1 UPK1B MTFR2 TNRC18 GRK6 UBAC2 DMRTA2 THEMIS2 KANK2 TEAD1 KNSTRN EIF4EBP2 NUTF2 TIMM22 SLC35C1 GLE1 ZBED6 MELK C11orf24 DUSP3 OXCT2 GAS2L3 PRDM1 SAMD1 NUP58 MTRF1L C18orf54 ZNF273 SH3GL1 SERTAD2 CNOT3 SIPA1L2 XPO4 SLAIN2 TBCEL PER3 PHLDB2 UQCR10 REEP3 OIP5 RRP1B HJURP CDK2AP1 CERK VBP1 H1-3 ANP32E ZNF430 ADGRL3 PINK1 SSX2IP LPL ASPH KATNAL1 PGM3 TMEM70 ZNF845 FSD1L COL13A1 KIF23 DBF4 MAL2 WIPF2 TBCCD1 NALF2 P4HA1 MYO19 PTP4A1 RPRD2 AATF MCM7 CCDC85A LRFN1 CBLN2 FZD8 TOP2A CCNA2 LPIN2 GTSE1 FBXL16 POF1B ALKBH5 MRPS12 ID2 TPM3 RNF14 ETNK2 SYNPO KCNN1 ZDHHC5 GMCL1 IL1RAP SHPK POU2F1 DCTN6 PHF5A ID4 A1CF HAVCR1 NTSR1 GASK1B LIPA PRICKLE1 AUNIP QSER1 PPP2R3A TIMM10B KITLG INCENP FST BHLHA15 FERMT1 NDE1 BCL2L12 SLC16A6 FOXK1 NPY4R ANKRD1 UBE2Q1 PAIP2 RBM38 ZNF714 CDKN2D RAB11FIP5 RAI14 USF3 DLC1 SPRY2 ANKRD39 AVPI1 SORD LIG3 NECTIN1 GPC6 CASKIN2 CNTRL ITGA3 TMEM245 FMN1 NCAPG FAM168A TOPBP1 PAXIP1 MAP1S ANAPC13 FAM120A CALML4 NOVA2 MARCKSL1 UBE2E2 NUSAP1 ZNF721 MFAP3L TSPAN4 ROS1 MIA3 DGKD SF1 TMPO EML4 MYOCD ZNF160 KIF14 FCF1 ALMS1 HHIP SFXN1 VANGL1 SPTLC2 OSBP2 SRGAP2C EFNB3 RAD18 CLMP PLCXD3 GREM1 C3AR1 ZNF765 CIP2A TUBA1B NOTUM SLC7A1 BCAT1 GPRIN3 CPLX1 RUMY3 MPRIP H1-4 NUPR1 KCTD20 HLTF NELFA ABHD2 GSTO1 THY1 GPR84 PRKG2 CHD7 MAP3K21 NR2F2 PRDM13 JARID2 KCNH1 RRM2 UBE2C MAP2K3 AP5M1 CHERP MARCKS BRCA2 TLCD1 TRIM59 SACK1D NEDD4L SAMD8 RIN3 ORC1 ZNF680 TRERF1 FOXM1 E2F2 AHNAK LRRC8B EHD2 TM4SF20 XYLT2 BRINP1 KLF2 SOCS6 MTR GJD3 MINK1 NAPG YWHAG C3orf80 EPAS1 IGFBP4 UHRF1 XPOT POM121 NCK2 SLC22A31 ZFP36L2 MYBL2 TAF4 CEP41 INHBA NANP TRNP1 RSAD2 RP2 PCBP4 MIS12 LMO4 PREPL EHD4 ICMT CLCN5 VPS4A AMN1 MET PANX2 MED16 ZBTB7A DAW1 CKAP2 CKS1B ABL1 HEYL LZIC CEMIP RAD21 SNTB2 BMP2 FBXW5 NFIC ALG3 MKI67 KCTD9 IRX2 NAB1 PUM1 LYG1 ERF ERMP1 ADH6 ASNS PRR19 CDH4 STK3 BTN2A1 MYC MAP3K3 MDFIC GPSM2 TRAIP HOXA7 CDADC1 ZBTB38 UGT1A6 ACTR6 FBXO5 C1QB CCNB1 JMJD6 MAK16 AKNA PDE10A HK2 NSD2 TENT4A NADK2 CENPF ZNF860 FAM110A ZNF766 LBP FARS2 NPAS2 MXD3 IFT80 SPCS3 FLRT2 CCSAP CKAP2L ERRFI1 SGO1 GRK2 GNA13 PIMREG UCP2 HMG20B CORO1C SLC35F5 VAV3 GNA11 CSGALNACT1 GRIN2D ESCO2 BRD4 STC2 APOL1 OGFRL1 REEP4 PNPO TSPAN14 BEND3 PLAGL2 HMOX1 SMC4 PRSS23 RAP2A HYAL1 RSPRY1 PAPPA POLG HNRNPH3 PRKAR2B CDCA7L ZDHHC17 TDP1 CIZ1 ZNF468 CMTM1 KLF6 CDKN3 FGL2 ZNF761 AMMECR1 ABCF2 NUDT15 ASPM ARHGAP11A MTX3 TNS4 NEK7 TGM2 TICRR ZNF473 SGK1 LAMP1 ZNF138 AP1S3 EXTL3 ARLN DRC8 GINS2 CDK17 WDR47 ZNF184 GALR2 NR2E3 THOC7 CDKL1 DCBLD1 SLC25A24 GCNT4 ZNF107 SPATA2 ZNF254 BTBD3 SLC4A7 CREBL2 LRRN3 GPATCH3 CDCA7 B4GALT5 BAK1 ZBTB8A INSR CDC25B FLRT3 ZNF611 CERS6 DAP FAF1 ZNF618 SLC4A8 ZNF569 ACTL8 NCOR2 SLC2A4RG GRB2 SZRD1 TBC1D13 HFE CDK1 REXO1 NNMT F2R RMND5A PALM3 B3GNT5 IMPA2 KIF11 C10orf88 TK1 ALDH1A1 AAK1 PTGER4 KAT6B GAN DDIT4L MITF MN1 CALCRL AKT1S1 BRMS1L AURKB FOXF2 FBRSL1 RBPMS2 ANGPT1 KCTD3 TMEM64 PRR14 CUL5 TCP11L1 KPNA3 SHISA5 LRATD2 YAP1 WNT10B MMP13 NEIL3 RHEBL1 FZD5 MTSS2 FYTTD1 TENM3 MMS22L POM121C DDX56 GAS2L1 HNRNPUL1 FIGN RCAN1 PPP2R5E NUMB PDK3 EMSY MTMR9 MYO1C TMEM131L TSC22D4 ZBTB41 CCDC47 RGS2 CCL4 SPSB1 MRPS11 TROAP THBS1 SIK2 WWTR1 CHST2 NPRL3 OPN1SW MARCHF1 FAM76B GPR75 SLC26A2 E2F8 UHMK1 AJM1 ZSWIM6 CXCL10 POLR2M ARL6IP1 KIF3A TULP4 SKA3 CDH19 CKLF-CMTM1 CCND3 TFAM NDUFB8 OTUD4 BAHD1 SOCS5 CDA MZT1 NLRX1 DSEL HSF1 S1PR3 LMBR1 ZNF678 MTA1 RNF39 SHPRH LYRM7 SLFN11 BORA ZFHX3 MEF2D ICE2 MTHFSD XRCC3 PRODH UGCG PTPN23 MFAP3 BRI3BP NGRN PRAG1 NECAP1 NEURL1 FSCN1 CDHR2 IGF1R RASGEF1A SH3BP4 ANKRD30A SGPP1 WDR62 TEAD2 CDCA3 CMPK1 CCBE1 RNF149 TFAP2C PAQR4 PDE4D SMIM13 TSKU ZNF689 ERVMER34-1 NUDT19 SLC39A10 RAB7A ZBED2 MAP3K9 ZNF213 FAM234A ZDHHC16 MTHFD1L PABIR2 KCTD12 ZNF768 CENPE RMI1 SNIP1 HEATR1 GLRX5 KLK14 TM4SF18 CITED2 DRD1 AVL9 PIF1 ADAMTS1 LNP1 TUBA1C MMD SLX4 GABRA5 IMMT F2RL1 PRR12 FILIP1 H2AX SUZ12 PRMT2IP NRIP1 MCM10 EIF3L RCC2 KPNA2 SCD EDEM3 AZIN1 UGGT1 HOXD8 PTPN14 MYO1E SPC25 SPR YARS1 ZNF525 RUMY4 ABCC1
Column: pgen.1009023.s019.xlsx-S9D_Table-S9D_Table_Potential_genes_regulated_by_CENPA_FOXM1_MYBL2-linked_enhancers_confirmed_by_siRNA_experiments_in_A549_LUAD_cells

Genes (31): FOXP1 NKX2-1 STAT6 ZBTB7A NACC2 HLF MECOM NR3C2 NFATC1 TFEB LYL1 SP100 TBX4 ZNF658 SNAI3 GTF2IRD2B STAT3 TCF21 VENTX NFKB1 HNF1B KLF2 CEBPD ZHX2 BCL6 ZBTB4 PKNOX2 TBX5 ERG ZNF763 NFE2
Column: pgen.1009023.s015.xlsx-S5A_Table-S5A_Table_List_of_top_inactivated_transcriptional_regulator_genes_in_LUAD
Caption: transcriptional regulators were found to be linked to 10 or more hypermethylated enhancer probes (**S5A Table**)  Lists of top transcriptional regulators identified by TENET 2.0.A) List of top inactivated transcriptional regulator genes in LUAD. B) List of top inactivated transcriptional regulator genes in BRCA. C) List of top activated transcriptional regulator genes in LUAD. D) List of top activated transcriptional regulator genes in BRCA. E) Order of transcriptional regulator genes and enhancer probes as rows/columns for Fig 4A. F) Order of transcriptional regulator genes for Fig 4B.(XLSX)  Click here for additional data file

Genes (22): ZNF502 JRKL FOXP1 ZNF532 NFIX PGR MSANTD4 ZNF22 DZIP1 MGA TFCP2 EHF SALL2 SOX18 STAT6 ZKSCAN7 ZNF354C AR NFIA ZNF844 ZNF879 DACH1
Column: pgen.1009023.s015.xlsx-S5B_Table-S5B_Table_List_of_top_inactivated_transcriptional_regulator_genes_in_BRCA

Genes (101): SOX2 YBX2 PAX9 PRDM12 ZNF286A PITX2 FOXA1 ZNF3 NFXL1 BMAL2 ZBTB12 GRHL2 ZNF195 CHCHD3 SP8 BCL11A SOHLH2 OVOL2 NKRF ZNF648 E2F7 ZNF292 VAX2 PITX1 ZNF384 ZNF726 ZFP69B MYBL2 POU2F1 ZNF783 MAZ E2F8 ZNF572 ZSCAN21 HOXD4 FOXA3 HES6 BHLHA15 ZBTB8B ZBTB39 OSR2 E2F2 DLX2 ZNF84 POU4F1 CXXC4 ZNF507 TFCP2 HMGA1 FOXE3 DMRTC2 ZSCAN9 HOXC8 E2F1 ATOH7 SOX12 ZNF367 ZNF670 ZNF695 TLX2 E2F6 CDX2 FOXH1 HNF1A FOXO6 GZF1 DLX1 HOXB7 PA2G4 ZNF300 AIRE HOXA11 PATZ1 ZNF229 DLX6 ZNF280B THAP9 DMRTA2 TCF24 POU6F2 ZNF724 NKX1-2 TBR1 BARX1 OTX1 ADNP SOX9 ZKSCAN1 TIGD3 SOX4 FOXD3 ZNF473 FOXM1 HOXC11 HOXA10 HOXC9 CENPA CBX2 ZSCAN2 HOXC10 TET1
Column: pgen.1009023.s015.xlsx-S5C_Table-S5C_Table_List_of_top_activated_transcriptional_regulator_genes_in_LUAD; pgen.1009023.s015.xlsx-S5E_Table-S5E_Table_Order_of_transcriptional_regulator_genes_and_enhancer_probes_as_rows_columns_for_Figure_4A; pgen.1009023.s015.xlsx-S5F_Table-S5F_Table_Order_of_transcriptional_regulator_genes_for_Figure_4B

Genes (49): E2F7 E2F8 LIN28B E2F3 HOXC11 ZBTB9 TCF24 CENPA CBX2 ESR1 SPDEF FOXM1 LHX9 TLX3 OTX1 LMX1B FOXA1 E2F2 ONECUT2 FOXD1 MYB MAFA FOXE3 HMGA1 GBX2 FOXD3 HOXC13 OVOL2 ZNF695 KLF1 CREB3L4 ZBTB42 MYBL2 TLX1 SOX11 GATA3 GATAD2A RBPJL OTP ZNF552 GRHL2 MSANTD3 CXXC5 DMRT1 ASCL5 E2F1 HOXC10 HOXC12 ZNF726
Column: pgen.1009023.s015.xlsx-S5D_Table-S5D_Table_List_of_top_activated_transcriptional_regulator_genes_in_BRCA

Paper: PMC7515200
